Paper: PMC12279079
Source: Rummagene, which extracts columns of genes from supplementary tables. Genes are given as human symbols even where the study used another organism, and not in the table's order.

Column: v1.xml-Table_2A-Unnamed_0
Genes (6): PDGFA HSPB1 CD55 LIPE GNAQ RXRA

Column: v1.xml-Table_2B-Unnamed_0
Genes (10): IL13 TLR6 PIK3C2G IL1RAP TSLP APOA1 MAP2K4 C8A IL5 CFD
